Paper: PMC10884513
Gene lists read by software from the paper's tables and supplementary files (Rummagene). Names were converted to human gene symbols, whatever the organism studied; row order is not kept.

Column: main.nxml-Table_1-Gene_Symbol
Genes (20): AIFM1, AP3B1, CLPTM1, DPM1, EIF4G2, EPHA2, FAR1, HSD17B11, IMP4, LACTB, MFN2, NUP160, NUP210, PDIA4, POLR1A, POLR2B, SLC1A5, STOM, TBK1, TOP2B

Column: mmc1.pdf-2-Unnamed_0
Genes (65): AHCY, AHNAK, ANXA4, ATIC, CAP1, CCT3, CCT6A, DHX15, EEF1G, GCN1, GTPBP4, HNRNPM, HSP90B1, IGF2BP1, KPRP, LRPPRC, MATR3, MCM3, MYO1B, MYOF, NOP58, NPM1, PA2G4, PFKP, PHB2, PPIA, PRPF8, RAN, RPL10A, RPL11, RPL13, RPL13A, RPL18, RPL18A, RPL22, RPL23, RPL23A, RPL24, RPL26, RPL27A, RPL28, RPL31, RPL32, RPL35, RPL36, RPL6, RPL7, RPL8, RPN1, RPS14, RPS17, RPS19, RPS25, RPS27A, RPS6, RPS8, RPS9, SQSTM1, SRSF1, SRSF9, TPI1, TUFM, XRCC6, YWHAG, YWHAZ

Column: mmc1.pdf-2-Mock-infected_A549_156
Genes (39): ACLY, AKR1B10, ALDH1A1, ALDH3A1, CCT7, CFL1, DDX21, DDX5, DHX9, DSP, DYNC1H1, EEF2, EIF4A1, EZR, FLNB, GAPDH, GPI, H4C1, HNRNPA2B1, HNRNPU, HSPA5, HSPA9, HSPD1, JUP, KRT19, LDHA, LDHB, MTHFD1, NUCLEOLIN, PGD, PRKDC, RPL4, RPS13, RPS2, RPS3, RPS7, SLC25A5, TOP1, TOP2A

Column: mmc1.pdf-2-Unnamed_1
Genes (64): AHCY, AKR1B1, ALDH3A1, ARF4, CFL1, COPG1, CTPS1, ECH1, EEF1G, ELAVL1, FABP5, FARSB, H1-10, HRNR, HSD17B4, IDH1, KPNB1, KRT80, LASP1, LDHB, MAT2A, MCM3, MCM4, NACA, NPM1, OAT, OLA1, PDIA6, PFN1, PGAM5, PGD, PSMB1, PSMD3, RAB7A, RNPS1, RPL13, RPL18A, RPL19, RPL27, RPL27A, RPL30, RPL31, RPL34, RPL35, RPL36, RPL9, RPS14, RPS15, RPS24, RPS5, RPS7, SF3B3, SGPL1, SLC27A2, SNRPD2, SRP72, SRSF6, SRSF9, TBL2, TFRC, TGM2, TPI1, UNC45A, YWHAZ

Column: mmc1.pdf-3-Unnamed_2
Genes (34): ALDH18A1, AP3B1, CARS1, CDC37, CHLSN, DDX3Y, DDX47, FAR1, GLUD1, HNRNPA0, HNRNPF, HSD17B11, IDH3B, IMMT, LACTB, MAK16, MCM7, MRPS15, MRPS26, NLN, NUP160, PDIA4, PLCD3, POLR2B, RAB10, SAFB, SERPINB3, SFPQ, SMARCA1, SRP14, STOM, TNS3, TOP2B, YME1L1

Column: mmc1.pdf-4-MYL12B_MYL12A
Genes (27): AHNAK2, AIFM1, ALYREF, CLPTM1, CPPED1, DDX31, DDX42, EPB41L1, EPHA2, HNRNPH2, IMP3, MCM5, MFN2, MRPS17, NUP210, RRP1, RRS1, SDCBP, SHMT1, SMC3, SNX2, SSB, TBK1, TRAF2, TRMT10C, TWF1, UPF1

Column: mmc1.pdf-56-Unnamed_3
Genes (36): ABCC2, ACP1, ACTBL2, BRIX1, CBX5, CHTOP, CORO1B, CYCS, DNAJC7, DTD1, DTX3L, EBNA1BP2, EIF5, H2AZ2, HNRNPA3, HNRNPUL2, IPO5, ISOC1, NDUFS2, NPC1, NPC2, NSA2, PES1, PNN, PPP2R1A, PSMD13, RBMX, RNH1, SMARCA1, SMARCA5, SMC1A, SNRPA, SRSF9, SSRP1, SYNPO, WDR11

Column: mmc1.pdf-57-HNRNPC
Genes (30): BOP1, BPNT2, CD38, DDX27, EIF3K, FTSJ3, GNPDA1, H2AC20, H2AC21, HDAC2, HMGA2, HNRNPH3, INA, INCENP, MACROH2A1, MICU1, MYH6, NIFK, PPID, PRPSAP2, PSMF1, RALY, SLC30A1, SNRPG, SON, UTP15, UTP4, VAV2, VIM, WDR74
